Paper: PMC7114434
Source: Rummagene, which extracts columns of genes from supplementary tables. Genes are given as human symbols even where the study used another organism, and not in the table's order.

Column: mmc1.doc-0-Gene
Genes (96): ACE, ACTB, ANPEP, AREG, ATP1B1, B2M, BCAP29, BPI, C1QB, C3AR1, C4B, C4BPA, CAMP, CASP3, CASP9, CCL2, CCL27, CCL28, CCL3, CD14, CD22, CD247, CD4, CD40, CD68, CD69, CD8A, CD9, CEACAM8, CLC, CREBBP, CSF1, CSF2, CSF2RA, CXCL10, CXCL2, CXCL8, CXCL9, DEFA4, EDN1, EGR1, EGR2, FGF7, FGG, H2AC18, HBEGF, HLA-A, HLA-DRA, HLA-F, HP, ICAM1, ICAM2, IFNA1, IFNA6, IFNB1, IFNG, IGF1, IL10, IL12B, IL1B, IL1R1, IL2, IL4, IL6, IMPA2, IRF3, ITGA2B, ITGAM, LILRA2, LILRA3, LTA, LTB, LTB4R, MICB, MNDA, MSR1, NCF1, NFIL3, NR2F2, PECAM1, PIK3CB, PPBP, PRG2, PSMG2, PTAFR, RAB31, RPGR, S100A8, SLPI, SMAD6, STAT1, TAC1, TAL1, TNF, TNFRSF1A, VEGFA

Column: main.nxml--Over-expressed_gene
Caption: and 5 genes significantly (p < 0.05) suppressed (refer Fig. 3, Fig. 4 , **Table 4**)  SAM and Mann–Whitney analysis were performed to identify genes that are significantly up- or down-regulated in the progression of disease(a) Up-regulatedBPICASP3CEACAM8S100A8ANPEPUSPC1QBIL1R1CD68IL8FGF7MSR1MALAT-1RAB31NFIL3CD4IGF1CASP9IRF3CD14SLPITNFSF5HLA-DRAC5R1TLR2HP(b) Down-regulatedCXCL10GBPITGA2BSTAT1CLC
Genes (85): ACE2, ANPEP, AREG, ATP1B1, B2M, BCAP29, BPI, C1QB, C3AR1, C4B, C5AR1, CASP3, CASP9, CCL2, CCL27, CCL28, CCL3, CD14, CD22, CD247, CD4, CD40LG, CD68, CD69, CD8A, CD9, CEACAM8, CLC, CREBBP, CSF1, CSF2RA, CXCL10, CXCL2, CXCL8, CXCL9, DEFA4, EDN1, EGR1, EGR2, FGF7, H2AC18, HBEGF, HLA-A, HLA-DRA, HP, ICAM1, ICAM2, IFNA1, IFNA6, IFNB1, IFNG, IGF1, IL10, IL1B, IL1R1, IL6, IMPA2, IRF3, ITGA2B, ITGAM, LILRA2, LILRA3, LTB, LTB4R, MICB, MNDA, MSR1, NCF1, NFIL3, NFKBIA, NR2F2, PECAM1, PIK3CB, PPBP, PTAFR, RAB31, RPGR, S100A8, SLPI, STAT1, TAC1, TFPI, TLR2, TNFRSF1A, VEGFA

Column: main.nxml--Gene
Genes (28): ANPEP, BPI, C1QB, C5AR1, CASP3, CASP9, CD14, CD4, CD40LG, CD68, CEACAM8, CLC, CXCL10, CXCL8, FGF7, HLA-DRA, HP, IGF1, IL1R1, IRF3, ITGA2B, MSR1, NFIL3, RAB31, S100A8, SLPI, STAT1, TLR2
